Paper: PMC7025897
Gene lists read by software from the paper's tables and supplementary files (Rummagene). Names were converted to human gene symbols, whatever the organism studied; row order is not kept.

Column: 41586_2019_1913_MOESM3_ESM.xlsx-Counts_PCAWG_SVs_all_cancer_gen-Unnamed_1
Caption: We assessed how classes of structural variant altered known cancer genes (Supplementary Table **1**)  Supplementary Table 1: Counts of patients with SVs in different classes affecting genes in the Cancer Gene Census
Genes (577): ABI1 ABL1 ABL2 ACKR3 ACSL3 ACSL6 ACVR1 AFDN AFF1 AFF3 AFF4 AKAP9 AKT1 AKT2 ALDH2 ALK AMER1 APC AR ARHGAP26 ARHGEF12 ARID1A ARID1B ARID2 ARNT ASPSCR1 ASXL1 ATF1 ATIC ATM ATP1A1 ATP2B3 ATR ATRX AXIN1 AXIN2 BAP1 BCL10 BCL11A BCL11B BCL2 BCL3 BCL6 BCL7A BCL9 BCOR BCR BIRC3 BLM BMPR1A BRAF BRCA1 BRCA2 BRD3 BRD4 BRIP1 BTG1 BUB1B CACNA1D CALR CAMTA1 CANT1 CARD11 CARS1 CASP8 CBFA2T3 CBFB CBL CBLB CBLC CCDC6 CCNB1IP1 CCND1 CCND2 CCND3 CCNE1 CD274 CD74 CD79A CD79B CDC73 CDH1 CDH11 CDK12 CDK4 CDK6 CDKN1B CDKN2A CDKN2C CDX2 CEBPA CEP43 CEP89 CHCHD7 CHD4 CHEK2 CHIC2 CHN1 CIC CIITA CLIP1 CLP1 CLTC CLTCL1 CNBP CNOT3 CNTRL COL1A1 COL2A1 COX6C CREB1 CREB3L1 CREB3L2 CREBBP CRLF2 CRTC1 CRTC3 CSF3R CTCF CTNNB1 CUX1 CXCR4 CYLD DAXX DCTN1 DDB2 DDIT3 DDX10 DDX5 DDX6 DEK DICER1 DNAJB1 DNM2 DNMT3A DUX4 EBF1 ECT2L EGFR EIF3E EIF4A2 ELF4 ELK4 ELL ELN EML4 EP300 EPS15 ERBB2 ERBB3 ERBB4 ERC1 ERCC2 ERCC3 ERCC4 ERCC5 ERG ESR1 ETNK1 ETV1 ETV4 ETV5 ETV6 EWSR1 EXT1 EXT2 EZH2 EZR FAM131B FANCA FANCC FANCD2 FANCE FANCF FANCG FAS FAT1 FAT4 FBXO11 FBXW7 FCGR2B FCRL4 FEV FGFR1 FGFR2 FGFR3 FGFR4 FH FHIT FIP1L1 FLCN FLI1 FLT3 FLT4 FNBP1 FOXA1 FOXL2 FOXO1 FOXO3 FOXO4 FOXP1 FSTL3 FUBP1 FUS GAS7 GATA1 GATA2 GATA3 GMPS GNA11 GNAQ GNAS GOLGA5 GOPC GPC3 GPHN GRIN2A H3-3A H3-3B H3C2 H4C9 HERPUD1 HEY1 HIF1A HIP1 HLA-A HLF HMGA1 HMGA2 HNF1A HNRNPA2B1 HOOK3 HOXA11 HOXA13 HOXA9 HOXC11 HOXC13 HOXD11 HOXD13 HRAS HSP90AA1 HSP90AB1 IDH1 IDH2 IKBKB IKZF1 IL2 IL21R IL6ST IL7R IRF4 ITK JAK1 JAK2 JAK3 JAZF1 JUN KAT6A KAT6B KCNJ5 KDM5A KDM5C KDM6A KDR KDSR KIAA1549 KIF5B KIT KLF4 KLF6 KLK2 KMT2A KMT2C KMT2D KNL1 KRAS KTN1 LASP1 LCK LCP1 LEF1 LHFPL6 LIFR LMNA LMO1 LMO2 LPP LRIG3 LSM14A LYL1 LZTR1 MAF MAFB MALT1 MAML2 MAP2K1 MAP2K2 MAP2K4 MAP3K1 MAP3K13 MAX MDM2 MDM4 MECOM MED12 MEN1 MET MITF MLF1 MLH1 MLLT1 MLLT10 MLLT11 MLLT3 MLLT6 MN1 MNX1 MPL MRTFA MSH2 MSH6 MSI2 MSN MTCP1 MTOR MUC1 MUTYH MYB MYC MYCL MYCN MYD88 MYH11 MYH9 MYO5A MYOD1 NAB2 NACA NBN NCKIPSD NCOA1 NCOA2 NCOA4 NCOR1 NCOR2 NDRG1 NF1 NF2 NFATC2 NFE2L2 NFIB NFKB2 NFKBIE NIN NKX2-1 NONO NOTCH1 NOTCH2 NPM1 NR4A3 NRAS NRG1 NSD1 NSD2 NSD3 NT5C2 NTRK1 NTRK3 NUMA1 NUP214 NUP98 NUTM1 NUTM2A NUTM2B OLIG2 OMD P2RY8 PAFAH1B2 PALB2 PATZ1 PAX3 PAX5 PAX7 PAX8 PBRM1 PBX1 PCM1 PCSK7 PDCD1LG2 PDE4DIP PDGFB PDGFRA PDGFRB PER1 PHF6 PHOX2B PICALM PIERCE2 PIK3CA PIK3R1 PIM1 PLAG1 PLCG1 PML PMS1 PMS2 POLE POT1 POU2AF1 POU5F1 PPARG PPFIBP1 PPP2R1A PPP6C PRCC PRDM1 PRDM16 PRF1 PRKACA PRKAR1A PRRX1 PSIP1 PTCH1 PTEN PTK6 PTPN11 PTPN13 PTPRB PTPRC PTPRK PWWP2A RABEP1 RAC1 RAD21 RAD51B RAF1 RALGDS RANBP17 RANBP2 RAP1GDS1 RARA RB1 RBM10 RBM15 RECQL4 REL RET RHOA RHOH RMI2 RNF213 RNF43 ROS1 RPL10 RPL22 RPL5 RPN1 RSPO2 RSPO3 RUNX1 RUNX1T1 SBDS SDC4 SDHA SDHAF2 SDHB SDHC SDHD SET SETBP1 SETD2 SF3B1 SFPQ SH2B3 SH3GL1 SHTN1 SLC34A2 SLC45A3 SMAD2 SMAD3 SMAD4 SMARCA4 SMARCB1 SMARCD1 SMARCE1 SMO SND1 SNX29 SOCS1 SOX2 SPECC1 SPEN SPOP SRGAP3 SRSF2 SRSF3 SS18 SS18L1 SSX1 SSX2 SSX4 STAG2 STAT3 STAT5B STAT6 STIL STK11 STRN SUFU SUZ12 SYK TAF15 TAL1 TAL2 TBL1XR1 TBX3 TCEA1 TCF12 TCF3 TCF7L2 TCL1A TENT5C TERT TET1 TET2 TFE3 TFEB TFG TFPT TFRC TGFBR2 THRAP3 TLX1 TLX3 TMPRSS2 TNFAIP3 TNFRSF14 TNFRSF17 TOP1 TP53 TPM3 TPM4 TPR TRAF7 TRIM24 TRIM27 TRIM33 TRIP11 TRRAP TSC1 TSC2 TSHR TTL U2AF1 UBR5 USP6 USP8 VHL VTI1A WAS WDCP WIF1 WRN WT1 WWTR1 XPA XPC XPO1 YWHAE ZBTB16 ZCCHC8 ZFHX3 ZMYM2 ZNF331 ZNF384 ZNF521 ZRSR2
